Paper: PMC5670244 (part 24 of 24)
Source: Rummagene, which extracts columns of genes from supplementary tables. Genes are given as human symbols even where the study used another organism, and not in the table's order.

Column: 41598_2017_15221_MOESM2_ESM.xlsx-Sheet1-Gene
Caption: P-value (a measure of the confidence of regulatory relationships between two genes) threshold of **1**  Supplementary Table 1
Genes (1815): ZNF581 ZNF701 BARHL2 XBP1 FOSL1 SP4 TNFAIP3 UNK L3MBTL3 ZNF410 XPC HTATIP2 MIER2 EHMT2 ZZZ3 ZBTB1 ZNF17 TADA2B CASP8AP2 HSF5 DNAAF9 SOX9 IRF2 ZNF768 ZNF677 DMBX1 PLXNA1 ELF2 TP53 ZNF2 MEIS2 ZNF782 SKI MZF1 NR2C1 CHD8 MAFG ZNF550 USP39 RUNX1 MED23 HMGXB4 SATB2 ZNF575 NR1H2 DNAJC21 SMARCA1 TOPORS PRMT3 ZNF425 ZNF70 CEBPZ HIF1A PA2G4 ARID2 POU6F1 ZNF439 TBL1X SP100 ZNF227 ID2 KDM5D DMRTB1 RFX4 ZNF319 SMARCA4 SEBOX FERD3L EBF4 PPARGC1A TFEC ZC3H4 TAF1 TBX10 ERCC2 TBP ZSCAN1 MRRF ZNF805 PKNOX2 SETDB2 ZNF461 RB1CC1 HMG20B CREBL2 FOXD2 DMRT1 EEA1 ZNF611 GATA6 PRRX1 HSF4 IRF6 SRF ZNF613 SNAI2 SMARCC1 ZNF624 ASCL3 DEK BARX1 LRRFIP1 BCL6B ISX NR5A1 ZNF546 GPR155 GBX1 SF1 MTF1 NFKBID ASXL1 ZNF846 TFDP1 MBD5 ZNF552 CUX2 ZNF175 IKBKB PKHD1L1 EAPP ZNF417 IRX5 ZNF184 ZNF33B RFXAP PHTF2 ZNF593 ALX4 EGR1 PAX9 HNF1A RBPJL ZNF84 GRHL1 GATAD2B FOXA1 HOXD1 NKX2-6 RFXANK RNF166 LMX1B OVOL2 PLEKHA4 CITED2 ZNF790 IRF7 SIM1 ZNF101 SEMA4A TBR1 LMO2 PDX1 EOMES NKX2-2 AKNA TFB1M SSH1 TRRAP NFKBIZ ZNF707 ATF4 RBL2 PHF21A NCOA2 ZBTB37 ZNF502 ZNF667 GFI1 HOXD13 ZNF71 MGA NOC3L PER2 CBFA2T3 SRSF1 DBX2 MECP2 TFAP4 FOXK2 CHRAC1 CUL4A PML ZNF776 ZNF521 ADAR UBP1 ZNF708 E2F3 MAX ZNF480 ZNF366 KAT8 E2F8 ZNF714 MLXIPL ZC3H6 SIX6 ZNF570 ESX1 ZNF527 AR ZNF568 RCOR3 ZFAT HNF4A PKHD1 POU3F2 TBX2 MAF1 FAM170A RUNX2 BPTF ZSCAN10 PPP1R13L PITX3 ZNF19 PIAS2 FEZF1 HMGB3 ZNF107 CPXCR1 RFX5 H1-2 ZBTB48 NR5A2 ZNF780B ZNF556 FOXO4 ZNF500 ZNF549 HLX ZNF534 CBLL2 MIER3 BTG2 PCGF2 PAX6 ZBTB6 ZNF99 BHLHA15 ZNF182 PBX1 PAX3 ETV7 SALL1 TSC22D3 CREB3 NCOA6 SMAD9 ZBED5 MAZ ZNF649 NR1H4 HDAC7 PRDM2 ARID5A ZBTB42 SP5 FOXA3 ZNF563 ZNF324 GSC2 GATA4 ADNP2 HES3 ZMAT1 ZNF195 TCF7 BARD1 PLXNB2 ZNF668 ZNF607 ATF6 NR1D2 PHOX2B PRDM7 HP1BP3 TRERF1 ZKSCAN4 KAT7 FOXE1 TRIM24 ZNF672 SALL4 HOXB3 DEPDC5 TRPS1 HNRNPD ZNF202 AFF3 NR2F1 SCAPER LENG9 ZNF460 ZNF814 ZBTB17 PARP1 BATF KDM4C HOXC5 ANAPC2 PHF10 RBM22 NEUROD6 LBX1 ZNF280C SMAD2 MBNL2 INSM2 MYF6 ZNF517 LIN28A ARID1A TRIM23 NFYB ZNF679 ZNF543 NCOA3 LIMD1 PRR12 GTF3A FARSA HES4 DUS3L PLXNA3 POU3F3 IRF4 ZNF787 ZNF841 SNAI1 PITX2 KLF12 FARSB CUL1 ZNF43 NFE2L1 KLF2 HMGB4 LGR4 POU3F4 SLA2 RNF125 ZNF586 HESX1 NR1H3 ZNF577 ZNF384 ZNF157 HLA-DQB1 SMAD5 GLI3 FOXL1 HEY2 WWP1 ZNF431 CSRNP2 AATF FOXA2 MAEL ZNF395 JUNB NKX2-8 ZC3H11A GSX2 ARID1B KLF14 APTX ZNF514 ZNF562 ZNF652 KDM2A ZNF773 BCL11B HHEX NFE2L2 ZNF284 ZNF350 ZNF618 SOX1 PURG ASCL4 HDAC4 ZXDB MTA3 ZBTB11 ING1 KLF10 BRPF1 HOXA3 ATXN7 SP2 FBN1 ALX3 TBX6 ZBTB41 NR1I3 FOXJ3 SIRT2 ZNF207 ZNF687 NEUROG1 GATAD1 BARX2 CHD6 EP400 MLLT6 ZIC4 ZNF468 IKZF1 USF1 ZHX3 HOXB9 PAX2 SOX5 PBRM1 ADAMTS19 MYBL1 HELT PCBP1 ZNF250 TIGD3 ZFP36L1 HOXD9 HOXA2 ZNF317 BNC1 TOE1 ANKZF1 NFKBIA NEUROD4 ZNF487 ETV5 ZNF257 ZBTB26 RPA4 ZNF732 VDR TOB1 ZNF226 LRRFIP2 ZNF493 ZNF33A LIN28B ZNF653 ZIK1 ZNF341 SPEN IRX4 DPF2 GTF2F2 HOXC12 FOXC1 HIPK2 ZUP1 TUT4 MLLT11 SMARCE1 NPAS4 SF3A3 PCBP2 ZNF30 CNOT7 ZNF644 ZNF780A RBPJ POLE4 ZNF16 CXXC1 OVOL1 SLC30A9 VSX1 ETS1 ZNF224 ALX1 NR2F6 ZNF614 NR1I2 ATRX BMAL2 STAT5A MYF5 IRX3 THAP9 MBD6 ZNF181 ASH2L VHL SOX3 HOXD4 ZNF519 PRDM11 CBFB RFX8 HOXA7 ZNF662 LARP4 TEAD2 EN1 BACH2 REL FOXO1 ZNF304 UNKL FIGLA PRB3 ZNF557 ZBTB34 TP63 ZNF385C ZNF24 ZNF248 NCOR1 DMC1 HOXD3 SREBF1 CHD1 NKX2-4 DNAJC2 SUPT3H ZNF76 SUZ12 ZNF275 STAT1 ZNF23 KLF13 TFDP2 ZNF626 PRR3 BBX TP73 ZNF721 ZNF48 ZNF407 ZNF180 GATA2 POU3F1 TSC22D2 ZIC1 ESRRB ASCL2 TFCP2 ZC3H7A LHX1 ZNF251 ZKSCAN5 ZNF540 ZNF18 PLAGL1 EIF2AK2 PPP1R10 KRTAP5-9 THRB COP1 ZNF516 ZFP90 MIXL1 ZNF793 VEZF1 RELA NRK EGR2 MESP1 REPIN1 PAX8 LARP1 ZNF365 ZNF761 H1-8 HAND2 ZNF302 HOXA11 ZKSCAN3 IRF1 ZNF282 ZFPM1 HES7 SOX30 TIAL1 MYT1 SMARCD3 SOX4 TSC22D4 ZNF430 ISL2 BOLA3 FAM171B CHD9 SP110 PRDM9 ZNF420 ARID4B NFKBIB TRIM28 ZNF526 PPARD ZNF579 ZBTB35 SCAND1 SPIB TSHZ2 POLE3 HLF TBX21 THAP3 DLX4 NPM1 BARHL1 LCORL ZNF117 GMEB1 ZSCAN20 ZNF473 ZNF784 DNMT3L MIER1 ELF1 HNF4G ZNF234 NFIA RBM26 FOSL2 NELFB TCF4 ZNF565 ZNF688 ZNF583 THAP8 ZNF837 STAT5B SP8 SOX10 NFRKB ZFP2 ZFP14 ZNF385A ZXDC NCOA4 KDM5A APEX1 PDCD11 HDAC9 ZC3H10 NFIC HOXB7 ZSCAN5A IRX6 PDS5B RORC MLLT10 EZH1 ZNF426 RHOXF1 ZNF142 KRABD5 ZHX2 ZNF518B MSX1 MXD3 ZC3H3 ZNF174 ZNF777 ZSCAN29 CDCA7L PHB2 ETV4 RGS7 PRDM15 MTA1 ZNF205 NR1D1 ZNF598 BHLHE22 SNAPC4 IRX2 ZNF253 RNF114 ZNF671 ZNF541 FEZF2 UBE2K NHLH1 ZBTB40 ZSCAN30 ZNF665 PRDM5 DLX5 PRRX2 ZNF551 ZFP41 ZNF451 SF3A2 ZNF235 ZNF691 DMRT3 SSH3 ZNF79 ONECUT1 RFX2 ZNF580 EMX2 CBX8 ZNF28 CHAMP1 DVL3 ZMAT5 BACH1 ZNF155 NKX3-2 ZC3H18 MAFA NHLH2 MBNL1 MAFK MBNL3 HINFP ZBTB44 SHPRH ZNF7 ZNF264 RUNX1T1 SP3 KLF4 COPS2 GCFC2 MITF ZNF146 XRCC5 CREB1 PRDM10 TWIST1 ZEB2 FOXP1 ZNF592 FOSB ZNF717 TFAP2B ERCC3 RC3H1 SRY OSR1 ZNF331 ZNF91 BHLHE40 RAD51 DVL1 ZNF506 STAT3 PLXNB3 TBX22 ZNF382 ZKSCAN1 SETBP1 HMGN3 ZFX JAZF1 HEXIM1 ZNF560 GPATCH8 E2F4 ZNF81 ZNF292 FOXD3 PLEK2 PAX7 DMRTA1 SMAD4 ELL KHDRBS1 HOXB4 PLXNA4 FOXJ2 SIRT1 ZNF121 ZNF397 ZNF474 ZNF136 STAT4 MXI1 AEBP1 LHX5 DNMT3A PHF20 ZNF778 PKNOX1 ZNF503 ZNF775 DBX1 MEIS1 USF2 ZNF345 BRCA1 EDF1 VSX2 YEATS2 CHD2 MED1 ATF3 EP300 CTNNBIP1 MTF2 CSDE1 MBD1 UHRF1 ADNP CDX4 TUT7 AEBP2 ZNF589 SMARCA2 SPDEF COPS4 ZNF488 DMRTC2 ZNF484 TOX3 ZNF771 HIF3A NKX2-3 MACF1 TFE3 PPP2R3B ZNF576 SOX15 KIN NUPR1 ZFPM2 NFYC PRDM8 CRX FOXN4 SHOX XPA GATA5 ZNF566 POLR1H PRDM1 ZNF37A ZNF74 KAT6B ZNF786 KLF11 RNASE2 PITX1 IFI16 ZSCAN21 TCFL5 SMURF2 MTA2 ING2 DHX34 ANKRD1 SOX7 FOXQ1 ZNF93 E4F1 ZNF770 ZNF214 SOX2 ZNF646 ZC3H7B BSX CREB3L2 ZNF440 RXRB ZNF143 TBXT PRDM12 CDX2 BATF3 ID4 ZNF200 GABPB2 NCOA7 CERS3 AIRE ZNF277 TERF2IP FOXM1 FOXI1 ZNF639 DLX6 CPSF4 MXD1 DEAF1 ZNF268 SSH2 HDAC10 ZNF263 ENO1 AFF4 RARB CBX7 L3MBTL2 ZNF648 ZNF260 ZFP3 KLF5 ZIC3 TERF2 ZFP36L2 ZNF75D PURB SMAD7 TIGD2 CREB5 FBXO41 PAX5 MCM6 LDB1 BCL6 GLI2 CBLL1 ZNF419 ZNF75A ZEB1 ATF7 TFDP3 SOX18 TCF12 ZBP1 ZNF529 ZRSR2 CUL3 FOXC2 WNT8B CEBPA RBL1 KLF17 ZNF678 ING4 NELFCD AFF1 ZNF462 DUXA NFATC1 RC3H2 TET3 DEPDC1 OLIG3 INSM1 PMS1 ARID5B ZNF772 ZNF124 ZNF362 U2AF1L4 PLXNC1 HSF1 GATAD2A ZNF197 TEAD4 RNF113A GRHL3 NRIP1 SHOX2 GABPA ZNF429 ZNF469 ZNF256 ARID4A TBX15 ZNF696 KNTC1 DRGX CEBPE ZBTB16 JUN ZNF3 MYSM1 HMX3 ZNF585A ZNF813 TAF5 IKZF5 SMAD6 NFYA CIITA RBBP7 SLC22A4 MXD4 PPARG HR TLE5 MKRN2 NR4A1 TCEAL8 VAX2 SEC14L2 SORBS2 EMX1 THAP11 ZNF383 ZNF418 MED15 ADAMTS17 NKX6-2 NKX1-2 SLC39A10 LHX4 ZNF738 KRTAP5-1 TBPL1 ZNF276 GSX1 SP140L THAP5 OLIG2 HES5 HIVEP2 AKAP8 SND1 ZC3H8 SOX21 ZNF318 NFE2L3 ARNT2 TBX18 ZC3H12A LMO3 PLAG1 NEUROG2 BRIP1 EIF3K TOX TP53BP1 BRD7 ZNF83 ZMAT3 POU4F3 SP1 ZNF616 ZNF564 HOXB1 ESR1 ZBTB47 LHX8 SMARCD1 SATB1 ZNF134 LHX2 EBF3 WT1 TLX3 IKZF2 HEYL ZNF343 BCLAF1 ZNF358 TBX20 EXOC2 MIS18BP1 RB1 POU2F1 BCL11A ARX CREB3L1 POGK ZNF528 NR3C1 ARGFX SIX2 ZNF273 BRD9 KLF15 ZNF281 GRHL2 KLF3 ARID3B LARP6 ZNF208 ABL1 KCNIP3 ZNF879 ZNF396 ZNF704 XRCC6 TADA2A PREB ZNF804B ZNF44 ZNF710 TEAD1 CUL2 ZBTB45 ZNF800 ZBTB33 POU6F2 RAPGEF3 ZNF544 ZIC5 ZNF641 POU4F2 ZNF215 PSMD11 ZNF628 LHX3 RLF VAX1 GTF2B ZNF322 PHTF1 H1-4 DVL2 THAP7 HMX2 CTBP1 BOLA1 MEF2A FOXS1 REST FUBP1 ZNF274 CEBPD TET2 ATMIN ZNF676 RUNX3 ZNF622 ZNF138 DACH2 ZNF470 KAT5 ZIM3 POGZ GLIS2 ZNF41 NOTCH3 SCML4 TERF1 RBM5 ZNF441 NFIX POU2F3 BPNT1 COPS5 RBAK ELK1 TSG101 IKZF3 SMARCC2 ZNF799 THAP4 ZMAT2 CNBP RXRG HOXA13 POU2AF1 PIAS4 ZNF320 ZNF594 RNF14 ZNF621 NFKB2 NKX2-1 NRF1 TIGD4 ZNF423 ZNF823 SMARCAL1 BTAF1 ZIC2 PHB1 RFX6 TTF2 RFX3 PLAGL2 PHF5A HIRA ZNF555 ZNF230 NKX2-5 KLF7 ZNF587 RBM10 ZNF830 EN2 THAP6 TSHZ3 PTF1A NFAT5 MKX ARID3A SIX1 DZIP1L RCOR2 SALL3 HIVEP1 CDC5L GABPB1 ZNF236 RAPGEF4 SIM2 FOXG1 ETV3 ZNF706 BCL3 BTF3 ZNF660 ZNF8 MAF CEBPG TGIF2 YY1 HEY1 FOXF2 PARP12 DNAJC1 TRMT1 ZNF574 ZNF669 TIPARP CD36 ZBTB24 CSRNP1 NFKB1 SMARCB1 TBX1 MESP2 ZNF225 DLX3 MGMT CERS6 IRX1 FEV DZIP1 ZNF217 ZNF485 YOD1 CUX1 ZNF385B HOXC13 ZBTB20 TFAP2A MCM2 CHD4 ZNF408 ZNF749 HOXD12 DNMT3B MEOX2 ZNF414 PAX4 NKX6-1 HOXC11 TCF7L1 PIAS1 ZNF432 UNCX SPI1 ZBTB14 TFAM KDM4B RAPGEF5 GON4L LHX9 ZNF860 NKRF HMGB2 ARHGAP35 DOT1L HIC1 CNOT8 ZBTB4 TPRX1 CUL4B PGR MST1R PLEK ZNF232 FOXK1 HOXA6 KLF6 ETV1 RAG1 YBX2 ST18 ATOH7 ZSCAN4 HMGXB3 RNF113B PTMA ZNF615 ZNF567 ZNF554 ZSCAN5B HELZ ELK4 TTF1 DDB2 ZNF436 ZFP30 SMARCA5 BAZ2A ESRRA GLIS3 MSGN1 CSDC2 ISL1 RELB ZDHHC19 PSMD12 UTF1 FOS ZNF827 ETV3L TCF19 BMAL1 DPF3 PHOX2A FOXB2 ZNF792 GTF2F1 LMX1A RNF138 UBTF PCBP4 ZNF280D ZNF766 SRCAP ZNF684 PBX4 ILF3 ZNF404 ZNF510 TONSL ZNF337 RERE FOXH1 CAMTA2 MYC NR2C2 ZNF750 GSC PCGF6 SP7 SSB GBX2 RREB1 ZNF140 ERF RGS11 HDGF RBM6 ZNF347 TRIM3 DLX1 SPZ1 HOXA5 ZNF689 MLXIP H1-5 ZFP1 ZNF620 HDAC2 EVX2 NAB1 URI1 ZNF507 RFX1 TBX4 ID3 ZNF512 MLLT1 NCOA5 ZNF571 OTX1 SP6 ID1 MYOD1 OSR2 ZNF354A GLIS1 ZNF398 ZNF346 HBP1 PLXND1 BDP1 SNW1 TFEB CCDC71 CENPT ZBTB7C MEN1 MSX2 MYOCD ZNF446 WIZ HOXC8 ZNF569 ZNF285 OTP CDX1 EVX1 HES2 DMRTA2 ZNF57 ZNF165 TCF25 NR0B2 ZNF266 DNMT1 ZNF428 MEF2C TFAP2C LBX2 ZMYND11 CREBZF CARHSP1 ZNF154 ATF2 MDM4 CSRNP3 ZNF211 RAX2 TRIM32 HNF1B LCOR GTF2E2 ILF2 RBM27 KLF1 CUL5 ZBTB9 ZNF558 AHDC1 DR1 ZNF391 MEF2D ZNF629 TFCP2L1 NSD2 HMBOX1 ZNF25 HDAC5 H1-10 KIAA1549 MEIS3 APBB1 RPA2 ZNF326 EBF2 KCMF1 RFX7 TCF23 ZNF280A ZBTB7A TFAP2D MNX1 FOXR2 IRF5 NANOGP8 NUP42 DMRT2 ZBTB49 SOHLH1 ZSCAN16 ZNF880 TWIST2 DLX2 AHR LHX6 TCF15 ZNF821 NR3C2 ZNF454 ZFP42 CREB3L3 FOXI2 JARID2 FGD1 SIN3A BHLHE23 ZFHX4 HIVEP3 CBX6 ZNF808 INF2 CRTC1 ZBED3 HOXB13 MLLT3 ZFR ELF3 TCF3 SOX6 ZNF14 ZNF605 ZNF638 ZC3H14 AIP DBP ZBTB2 TOX2 FOXJ1 CNOT4 ESR2 ZFY ZNF518A BIN1 PIAS3 NCOA1 ZNF829 MKRN1 ZBTB46 CLOCK NONO UBR4 PRDM13 GATA3 NR2E1 ZSCAN12 SIX4 NR4A3 ZFP36 HOXD11 ARNT ZFYVE26 FOXB1 FOXE3 KAT2B BAZ2B PBX3 ZNF444 POU4F1 SNIP1 KDM5C ZNF267 TBX5 ZNF483 CEBPB ZNF609 FOXP2 ZFP64 SOX8 MECOM TAX1BP1 ZBTB3 IQCN ZSCAN23 DPF1 GTF2I ZBTB12 NPAS3 ZNF835 MET NFX1 STAT2 CTCF ZFR2 POU2F2 TAF12 DEPDC1B ZNF34 ATOH1 HCFC1 HOXD10 ZNF148 TUT1 ZNF600 GRM6 ZNF747 HAX1 ZNF486 AKAP8L ZFP37 ZNF512B FLI1 ZNF22 ZNF449 ZMAT4 E2F5 RXRA PRDM6 ZNF329 ZNF90 RIOK2 RGS9 STAT6 ZNF445 SP140 SOX17 NR0B1 ZNF287 ATM MYBL2 TAL2 RCOR1 RORB ASH1L PLXNB1 FOXL2 HOXA10 ZNF585B PROX1 TSHZ1 HOXB5 ECD TFAP2E ZNF35 HOXD8 MYBBP1A PURA NFE2 MNT ZNF839 NFIL3 PROP1 DDIT3 KLF8 MAFB ZNF536 ZNF718 ZNF133 NKX6-3 ZC3H15 ZNF335 MINK1 WDHD1 ZNF831 SKOR1 IRF8 FOXR1 ZNF655 PRB4 CIZ1 KHSRP FHL2 ESRRG KAT6A SSRP1 ZFP62 ZNF680 PTTG1 ZNF92 PSPC1 CPSF4L ZNF740 ZBTB22 NOBOX ZNF700 MATR3 EZH2 ZNF12 SOX12 ZNF681 SIX5 WWTR1 MLX PCSK6 THAP1 MBD3 THAP2 ZBTB38 ZNF354B ZNF785 HES6 ZNF836 LMO4 EGR4 HMG20A ZNF654 ZNF619 GZF1 LEF1 DMTF1 ZNF26 MRPL28 MCM4 THRA TAF4 ZNF699 CASZ1 APC NFATC4 TEAD3 TRIT1 TIGD5 SFPQ GCM2 CTCFL ZBTB5 TGIF1 DMAP1 YEATS4 SREBF2 SKIL ZNF85 RGS6 BMP2 ZNF254 PAX1 TFB2M U2AF1 CENPB ETS2 HES1 NEUROD2 ZDHHC11 NFATC3 ZNF333 ETV2 ZC3HAV1 NFKBIE H1-3 SMAD3 ZNF843 IRF3 FOXD1 ZNF189 ZNF697 ZNF674 ZNF213 ZNF623 ONECUT2 NR2E3 ZNF416 ATF1 HMX1 NR2F2 FOXN1 TBX3 TSC22D1 HLTF KDM5B PRDM16 GLI1 SCRT1 SIX3 ELF4 ZNF763 ZNF845 HOPX DUSP12 NCOR2 SLC2A4RG ELF5 NPAS1 MAFF PRDM4 JDP2 OTOP3 MYNN SOX11 ELK3 HSF2 VPS72 MSC CREBBP MKRN3 PAWR RAX TRAFD1 BATF2 ZNF219 ZNF774 MBD2 ZNF746 NSD1 ZNF45 ASCL1 FOXN2 E2F7 ZC3H13 ZNFX1 OTX2 MEOX1 ZFHX2 POU1F1 TUB CBX2 ZFP82 MYT1L POU5F2 ZNF334 PATZ1 ZNF597 HDAC3 HAND1 COPS3 RORA ZBTB32 ZNF791 ZNF675 ZBTB39 ZNF32 ZBED4 ZNF816 TLX2 ZNF160 NEUROG3 LYAR CTNNB1 DHX57 ZBTB25 MBD4 IRF9 ZBED2 ZNF764 ZNF582 FOXN3 MYOG ZNF114 HMGA1 SMARCAD1 SETDB1 ZNF394 KLF16 ZNF844 NF1 HDAC1 ZNF548 JUND ZNF561 JRKL
